Paper: PMC5504999
Source: Rummagene, which extracts columns of genes from supplementary tables. Genes are given as human symbols even where the study used another organism, and not in the table's order.

Column: ijmm-40-02-0367.nxml--Name
Caption: PCR were performed as previously described (13). All PCR primers used are listed in **Table I**  List of genes, their location on the chromosomes and the sequence of oligonucleotides used to compare the RT-PCR Ct values between the 46,X,t(Y;1) carrier and controlUSP1ReverseLEPRINSL5MSH4NFIATEX11CDK2DAZTSPY1SRYRPS4Y1SLC25A6
Genes (12): CDK2 TEX11 SLC25A6 MSH4 DAZ1 NFIA LEPR USP1 TSPY1 RPS4Y1 INSL5 SRY
